Paper: PMC6720954
Source: Rummagene, which extracts columns of genes from supplementary tables. Genes are given as human symbols even where the study used another organism, and not in the table's order.

Column: ijms-20-03847.nxml--Chemokine_Name
Caption: blood stream [82]. MMPs modulate the functions of CCL7 and CCL13 through precise processing (**Table 2**)  Chemokine and cytokine cleaved by various MMPs. The cleavage site is indicated for each MMP. ND = not determinedCCL2CCL3CCL4CCL5CCL7CCL8CCL11CCL13CCL14CCL15CCL16CCL17CCL23IFNαIFNβIFNγTumor necrosis factor (TNF)IL-1βTGFβ
Genes (13): CCL15 CCL23 CCL13 CCL7 CCL17 CCL11 CCL2 CCL16 CCL3 CCL4 CCL14 CCL8 CCL5
